Paper: PMC5567477
Source: Rummagene, which extracts columns of genes from supplementary tables. Genes are given as human symbols even where the study used another organism, and not in the table's order.

Column: pone.0182999.s004.xlsx-Sheet1-Unnamed_24; pone.0182999.s004.xlsx-Sheet1-Unnamed_28
Caption: lead SNPs and the SNPs in high LD with these (r2 > 0.8) (see **S2 Table**)  Haploreg V4.1 annotation.Functional implication of the SNPs annotated with HaploReg version 4.1 database.(XLSX)  Click here for additional data file
Genes (5): AXL, CCDC97, HNRNPUL1, TGFB1, TMEM91
